Paper: PMC7784864 (part 1 of 2)
Gene lists read by software from the paper's tables and supplementary files (Rummagene). Names were converted to human gene symbols, whatever the organism studied; row order is not kept.

Column: 41422_2020_378_MOESM17_ESM.xlsx-Kupffer_cell-Unnamed_1
Caption: differentially expressed during the human and mouse maturation processes (Fig. 8a–d; Supplementary information, Table **S8**)  Supplementary information, Table S8
Genes (100): A2M, AHSG, ALB, AMBP, APOA2, ARL4C, ARL6IP5, ARPC1A, ARPC5, C1orf162, CAPZA1, CD14, CD163, CD44, CD5L, CETP, CFP, CLEC2B, CPVL, CREM, CRYL1, CTSS, CXCL12, EIF1AY, FCGR2A, FCGR3A, FGL2, FOLR2, FXYD6, GPNMB, GRN, HBB, HBG1, HLA-A, HLA-B, HLA-DMA, HLA-DPA1, HLA-DPB1, HLA-DQA1, HLA-DQB1, HLA-DRA, HLA-DRB1, HLA-E, IFI27, IFITM3, IL10RA, ITM2B, LGALS8, LYVE1, MAF, MARCO, MCL1, MPEG1, MSR1, MT-ND5, MT1G, MT1H, MT1X, MYO9A, NCF2, NIPBL, NR1H3, P2RY13, P4HA1, PHACTR2, PLAAT4, PLAC8, PLD3, PPP1CB, PRKAR1A, PSMB10, PSMB8, PSME1, PSME2, PTEN, PTPRC, RAB18, RNH1, RPN2, RPS4Y1, SDC3, SELENOT, SERPINB6, SMCO4, SMPDL3A, STOM, STX4, SULT1A1, SUMO1, TIMD4, TMBIM6, TMEM243, TMEM59, TPI1, TTR, VAMP5, VCAM1, VMO1, VSIG4, WSB1

Column: 41422_2020_378_MOESM17_ESM.xlsx-Liver_endothelial_cell-Differentially_expressed_genes_DEGs_during_human_and_mouse_liver_endothelial_cell_development
Caption: differentially expressed during the human and mouse maturation processes (Fig. 8a–d; Supplementary information, Table **S8**)  Supplementary information, Table S8
Genes (782): ABCF1, ABRACL, ACAT2, ACKR5, ACP5, ACTG1, ADAM15, ADH5, ADI1, ADRM1, ADSL, AHCY, AIF1, AKAP12, AKR1A1, AKR1B1, ALDOA, ALKBH7, ANAPC11, ANAPC16, ANP32A, ANP32B, AP1S2, AP2B1, APLNR, ARF3, ARGLU1, ARL3, ARL6IP4, ARLN, ARPC1B, ARPC2, ARPC5L, ATOX1, ATP1B1, ATP1B3, ATP5F1A, ATP5F1B, ATP5F1C, ATP5IF1, ATP5MC1, ATP5MC2, ATP5MC3, ATP5ME, ATP5MF, ATP5MG, ATP5MJ, ATP5MK, ATP5PB, ATP5PD, ATP5PF, ATP5PO, ATP6V1F, AURKAIP1, BANF1, BAX, BBLN, BEX1, BEX3, BGN, BID, BLOC1S1, BNIP3, BOLA3, BZW1, C12orf57, C19orf53, C1orf54, C22orf39, CALD1, CALM1, CALM3, CALR, CAMTA1, CAP1, CAPNS1, CAPZB, CARD8, CAV1, CBX1, CBX3, CBX5, CCDC167, CCDC25, CCDC59, CCDC80, CCDC85B, CCND1, CCT2, CCT3, CCT5, CCT6A, CCT7, CCT8, CD14, CD24, CD34, CD40, CD99, CDC123, CDC42, CDK11B, CDK2AP2, CDK4, CENPW, CFDP1, CHCHD1, CHCHD5, CHCHD7, CHD4, CHLSN, CHMP3, CHP1, CIAO2B, CISD1, CKLF, CLDN5, CLEC1B, CLIC1, CLTA, CMSS1, CNIH4, CNPY2, COA3, COA4, COL1A2, COL4A2, COL6A2, COMMD6, COMMD7, COPS9, COTL1, COX14, COX17, COX5A, COX5B, COX6A1, COX6B1, COX6C, COX7A2, COX7B, COX7C, COX8A, COXFA4, CRHBP, CSNK2B, CSTB, CTNNB1, CTNNBL1, CUTA, CWC15, CYBA, CYC1, CZIB, DAB2, DBI, DBN1, DDAH2, DDT, DDX1, DDX18, DDX21, DDX24, DDX46, DEK, DENR, DGCR6L, DGUOK, DMAC1, DNAJA1, DNAJB11, DNAJC15, DNAJC8, DNMT1, DPH3, DPM2, DPM3, DRAP1, DSTN, DTD1, DTYMK, DUT, DYNC1I2, DYNLT1, EAPP, ECHS1, ECI2, ECM1, EDF1, EGFL7, EI24, EIF1AX, EIF2S2, EIF3E, EIF3F, EIF3J, EIF4A1, EIF4EBP1, EIF4G2, EIF5A, EIF5B, EIF6, ELOB, ELOC, EMC6, EMC9, ENO1, ENY2, EPB41L2, ERCC1, ERH, ERLEC1, ESAM, EZR, F2R, FAAP20, FABP5, FAM162A, FAM177A1, FBL, FCGRT, FDPS, FERMT2, FEZ1, FKBP1A, FKBP2, FKBP3, FRMD4B, FSCN1, FXR1, FXYD5, GABARAP, GADD45GIP1, GANAB, GCSH, GGCT, GIMAP1, GIMAP4, GLRX3, GMFG, GNAI2, GNAS, GNB2, GNG11, GNG5, GPX1, GPX4, GSTO1, GSTP1, GTF2H5, GTF3A, GUK1, H1-3, H2AZ1, H2AZ2, H4C3, HAPLN1, HBE1, HDAC2, HIGD2A, HINT1, HINT2, HMGA1, HMGA2, HMGB3, HMGN1, HMGN3, HMGN5, HNRNPA0, HNRNPA2B1, HNRNPA3, HNRNPAB, HNRNPC, HNRNPD, HNRNPDL, HNRNPH1, HNRNPH3, HNRNPM, HNRNPU, HP1BP3, HPGD, HSBP1, HSD17B10, HSP90AA1, HSP90AB1, HSP90B1, HSPA5, HSPA8, HSPB1, HSPD1, HSPE1, ID1, ID3, IDH2, IER2, IFI16, IFI6, IFITM2, IGF2, IGFBP2, IGFBP4, IKBIP, IMP3, INKA1, INTS3, ISCU, ISG15, ITGAE, ITGB1, ITGB1BP1, ITM2B, ITM2C, JTB, KATNBL1, KCNK6, KDELR2, KIF5B, KPNB1, KRT10, KRT18, KRTCAP2, KTN1, LAGE3, LAMTOR2, LAMTOR4, LAMTOR5, LAPTM4B, LARP7, LBH, LDHA, LDHB, LGALS1, LIMD2, LMO4, LSM2, LSM3, LSM4, LSM5, LSM6, LSM7, LSM8, LUZP1, LY6E, MACROH2A1, MAGED2, MAGOH, MAGOHB, MANF, MAP1B, MARCKS, MARCKSL1, MDFI, MDH1, MDK, MEF2C, MESD, METAP2, METTL26, MGST1, MGST2, MICOS10, MICOS13, MIF, MKKS, MMAB, MORF4L1, MORF4L2, MPG, MPST, MRPL11, MRPL12, MRPL14, MRPL20, MRPL21, MRPL22, MRPL27, MRPL33, MRPL36, MRPL40, MRPL41, MRPL51, MRPL52, MRPL54, MRPL55, MRPL57, MRPL9, MRPS14, MRPS16, MRPS18C, MRPS21, MRPS26, MRPS33, MRPS34, MRPS5, MRPS6, MTCH1, MTCH2, MTDH, MTHFS, MTIF3, MTLN, MVB12A, MYDGF, MYL12A, MYL6B, MYO1C, MZT2A, MZT2B, NAA10, NAA38, NANS, NAP1L1, NASP, NAXE, NBDY, NBEAL1, NDUFA1, NDUFA11, NDUFA12, NDUFA13, NDUFA2, NDUFA3, NDUFA6, NDUFA7, NDUFAB1, NDUFAF2, NDUFB1, NDUFB10, NDUFB11, NDUFB2, NDUFB3, NDUFB4, NDUFB6, NDUFB7, NDUFB8, NDUFB9, NDUFC1, NDUFC2, NDUFS4, NDUFS5, NDUFS6, NDUFS7, NDUFS8, NDUFV3, NEDD8, NHP2, NIFK, NME1, NME4, NMT1, NOL7, NONO, NOP10, NOP56, NOSTRIN, NPM1, NPM3, NR2F2, NREP, NRP2, NSA2, NSRP1, NT5E, NTMT1, NTS, NUCKS1, NUCLEOLIN, NUDC, NUTF2, NXT1, OIT3, OST4, OSTC, P4HB, PA2G4, PABPN1, PAFAH1B3, PAICS, PAK2, PARK7, PARP1, PBDC1, PCBP1, PCDH17, PCLAF, PCM1, PDCD5, PDCD6, PDIA3, PDIA4, PDIA6, PDLIM1, PDLIM7, PEG10, PET100, PFDN1, PFDN2, PFDN5, PFN1, PGAM1, PGK1, PGLS, PGRMC1, PHB1, PHF14, PHGDH, PHPT1, PIN1, PIN4, PKM, PLEKHJ1, PLIN2, PLIN3, PLPP3, PLTP, PLVAP, PLXND1, PNN, POLD2, POLE4, POLR2E, POLR2F, POLR2G, POLR2I, POLR2J, POLR2L, POLR3K, POMP, POP7, PPDPF, PPM1F, PPM1G, PPP1CA, PPP1CC, PPP1R14A, PPP2CA, PPP2R1A, PPP4C, PRADC1, PRDX4, PRDX5, PRELID1, PRKDC, PRMT1, PRMT2, PROCR, PRP4K, PRPF6, PRR13, PRRC2C, PSMA2, PSMA5, PSMA7, PSMB5, PSMB6, PSMD14, PSME2, PTBP1, PTPRN2, PTRHD1, PTTG1IP, PVALB, PYURF, RAB13, RAB2A, RAD23B, RALA, RALY, RAMP2, RAN, RANBP1, RAP1B, RBIS, RBM17, RBM39, RBM8A, RBMX, RBP1, RBP5, RBPMS, RDX, REX1BD, RFC1, RNASEH2C, RNF181, RNF7, ROMO1, RPA3, RPL13, RPL17, RPL22L1, RPL23, RPL26L1, RPL27, RPL36A, RPL36AL, RPL38, RPN2, RPS10, RPS19BP1, RPS2, RPS21, RPS26, RPS27L, RRBP1, RTF1, RTL8A, RWDD1, S100A10, S100A11, S100A13, S100A6, SAE1, SAP18, SCAND1, SCD, SDF2L1, SEC13, SEC61B, SEC61G, SEC62, SELENOH, SELENOS, SELENOW, SEPTIN11, SEPTIN7, SERBP1, SERP1, SERPINH1, SET, SF3B2, SF3B5, SFPQ, SH3BGRL3, SH3GL1, SHC1, SIVA1, SLC25A3, SLC25A5, SLC27A3, SLC3A2, SLIRP, SMAGP, SMAP1, SMARCA4, SMARCB1, SMARCE1, SMC1A, SMC3, SMDT1, SMIM26, SMS, SNF8, SNRNP25, SNRNP70, SNRPA, SNRPA1, SNRPB, SNRPB2, SNRPC, SNRPD1, SNRPD2, SNRPD3, SNRPE, SNRPF, SNRPG, SNRPN, SNU13, SNX2, SNX3, SNX6, SON, SOX4, SPATS2L, SPCS3, SQLE, SREK1IP1, SRP9, SRRM1, SRRM2, SRSF11, SRSF2, SRSF5, SSB, SSBP1, SSR2, SSR3, SSR4, ST13, ST3GAL6, STMN1, STOML2, SUB1, SUCLG1, SUMO3, SUPT16H, SVIP, SYAP1, SYNCRIP, TAF11, TBCA, TCEAL4, TCEAL9, TCF25, TCF4, TDG, TF, TFAM, TFPI2, TGS1, THRAP3, THY1, TIMM10, TIMM13, TIMM17B, TIMM8B, TLN1, TMA7, TMBIM4, TMED3, TMEM147, TMEM256, TMEM258, TMEM88, TMEM98, TOMM20, TOMM22, TOMM5, TOMM7, TPGS2, TPI1, TPM1, TPM2, TPM3, TPM4, TPR, TPRKB, TRAPPC2L, TRIM28, TRIR, TRMT112, TUBA1A, TUFM, TXN, TXNDC17, U2SURP, UACA, UBE2D2, UBE2I, UBE2L3, UBL5, UPF2, UPF3A, UQCC2, UQCC3, UQCR10, UQCR11, UQCRB, UQCRFS1, UQCRH, UQCRQ, USP18, UXT, VAMP5, VAMP8, VAPA, VDAC1, VIM, VMO1, WDR1, WDR18, WDR54, XRCC5, YTHDC1, YWHAB, YWHAE, YWHAG, YWHAZ, ZC3H13, ZNF428, ZNF706, ZRANB2

Column: 41422_2020_378_MOESM17_ESM.xlsx-Liver_endothelial_cell-Unnamed_1
Caption: differentially expressed during the human and mouse maturation processes (Fig. 8a–d; Supplementary information, Table **S8**)  Supplementary information, Table S8
Genes (193): AAMP, ACP1, ADIPOR1, ADM, AK1, AKAP19, ALB, ANXA7, APLP2, APP, ARF5, ARL4A, ARRDC3, ASF1A, BCL2L1, BFAR, BLVRA, BSDC1, BSG, BST2, BTG1, C1orf21, C6orf62, CAPZA2, CAVIN2, CCL14, CCL23, CCNI, CD320, CD36, CD4, CDC27, CISD2, CLEC14A, CLEC2B, CLEC4M, CLK1, CMAS, COL4A1, COX7A2L, CREM, CTDSP2, CTSB, CTSD, CTSL, CXCL16, DCAF12, DCTN3, DDIT4, DHCR24, DNAJB1, DNASE1L3, DUSP1, DUSP6, EDN1, EEIG1, EIF1AY, EIF1B, EIF3H, EIF4B, EIF5, EMC3, ENG, EPAS1, EPB41, EPOR, FAM167B, FCN2, FCN3, FGF23, FKBP8, FLT1, FOS, FRMD4A, FZD4, GABARAPL2, GFUS, GNAI3, GOLGA4, H1-0, H1-2, HAGH, HEBP1, HES1, HK1, HLA-A, HLA-B, HLA-C, HLA-E, HSF1, HSPA1A, HSPA1B, HSPG2, HTRA2, ID2, IGF2BP2, IL33, IRF2BP2, JUN, JUNB, KLF3, KLF6, LBR, LEPROTL1, LGMN, LRRC32, LTA4H, LYVE1, MAP1LC3B, MCL1, MIDN, MIMS2, MKRN1, MMRN2, MPC2, MRC1, MS4A6A, MT-ND3, MT-ND5, NAPA, NARF, NARS1, NFKBIA, NID1, NOTCH4, NPC2, NUCB1, PABPC1, PCBP2, PDCD10, PDE2A, PHLDA1, PLK2, POLR1D, PPP1R15A, PSMD9, PTPRB, RAMP3, RAP1A, RELN, RGS10, RHOB, RIN2, RNF5, ROBO4, RPN1, RPS4Y1, SARAF, SAT1, SCP2, SEC14L1, SELENOP, SH3BGRL, SLC2A3, SLC38A2, SMTN, SNRK, SOD1, SPARC, STAB1, TAGLN2, TALDO1, TBPL1, TCIM, TFDP2, TGFBR2, TIMP2, TIMP3, TMEM14B, TMEM204, TMEM230, TMEM37, TMEM9B, TNFRSF1A, TNIP1, TNS1, TOP1, TSPAN7, TXNDC9, UBC, UBE2B, UROS, USP15, VAMP2, VCF1, VMP1, WSB1, WWTR1, YBX3, YIPF6, YPEL5, ZFAND6, ZFP36

Column: 41422_2020_378_MOESM17_ESM.xlsx-Mesenchymal_cell-Differentially_expressed_genes_DEGs_during_human_and_mouse_mesenchymal_lineage_development
Caption: differentially expressed during the human and mouse maturation processes (Fig. 8a–d; Supplementary information, Table **S8**)  Supplementary information, Table S8
Genes (604): AAMDC, ABCF1, ACAT2, ACOT13, ADH5, AFP, AGPAT2, AGT, AHNAK, AHSG, AKAP9, AKR1B1, ALB, ALCAM, ALKBH7, AMBP, ANAPC11, ANKRD11, ANP32A, ANP32B, ANXA4, APOA1, APOA2, APOB, APOC1, APOC3, APOE, APOH, APOM, ARGLU1, ARL16, ARL3, ARLN, ARRDC3, ASGR1, ASGR2, ATOX1, ATP2B1, ATP5IF1, ATP5MC1, ATP5ME, ATP5MF, ATP5MK, ATP5PD, ATP5PF, ATXN7L3B, AURKB, BANF1, BBLN, BCL11A, BEX1, BIRC5, BLOC1S1, BTF3L4, C12orf57, C19orf53, C1orf122, C1orf35, C21orf58, CADM1, CALB1, CALM1, CAMTA1, CARHSP1, CBX1, CBX3, CBX5, CCDC167, CCNB1, CCND2, CD24, CD320, CDK4, CEBPZ, CENPF, CENPW, CFDP1, CHCHD1, CHCHD5, CHD4, CHLSN, CIAO2B, CISD1, CKAP2, CKAP4, CKB, CKLF, CKS1B, CKS2, CLDN6, CLMP, CLTA, CLU, CMSS1, CNIH1, CNPY2, COA1, COA3, COA4, COL2A1, COMMD6, COPS9, COX17, COX5A, COX5B, COX6C, COX7A2, COX7B, COX8A, CPNE3, CSNK2B, CSRP2, CST3, CSTB, CSTF3, CTBP1, CTNNB1, CUTA, CWC15, CYBA, DAD1, DBI, DBN1, DCX, DDAH2, DDT, DDX1, DDX17, DDX18, DDX24, DDX46, DEF8, DEK, DENR, DES, DHX30, DHX36, DHX9, DMAC1, DMKN, DNAJB1, DNAJC8, DNMT1, DNPH1, DPM3, DPY30, DRAP1, DSP, DSTN, DTYMK, DYNC1I2, DYNLT1, DYNLT2B, EFNB2, EFNB3, EI24, EIF2S2, EIF3F, EIF3J, EIF4EBP1, EIF5B, ELOC, EMP2, ENAH, ENO1, ENY2, ETFB, ETV1, FAAP20, FABP1, FABP5, FADS1, FAM162A, FASN, FDFT1, FDPS, FGB, FGG, FKBP1B, FKBP2, FKBP3, FKBP4, FLNA, FOXP1, FUS, GABARAP, GADD45GIP1, GAMT, GCHFR, GCSH, GJA1, GNAS, GNG5, GPC3, GPX1, GPX4, GSTA1, GSTA2, GTF2H5, GTF2I, GTSE1, H1-1, H1-3, H2AC20, H2AZ2, H2BC9, H4C3, HACD3, HBE1, HDAC2, HELLS, HES1, HINT1, HMGA2, HMGB3, HMGN1, HMGN3, HNRNPA0, HNRNPA3, HNRNPAB, HNRNPD, HNRNPDL, HNRNPH1, HNRNPH3, HNRNPM, HNRNPR, HNRNPU, HP1BP3, HSBP1, HSPB1, HSPD1, HSPE1, ID1, ID2, IER2, IFI16, IFI27L2, IFI6, IFT25, IMMP1L, IRF2BP2, ITGAE, ITIH2, JPT1, JUN, KDM5B, KHDRBS1, KLHL23, KNOP1, KPNA2, KPNB1, KRT10, KRT8, KRTCAP2, KTN1, LAGE3, LAMTOR2, LAMTOR4, LAMTOR5, LDHA, LDOC1, LEPROTL1, LHX2, LMO4, LRRC61, LSM2, LSM3, LSM4, LSM5, LSM7, LSM8, MACROH2A1, MACROH2A2, MAD2L2, MAGI1, MAP1B, MAP3K1, MARCKSL1, MCRIP1, MDFI, MDH1, MEIS2, METTL26, MEX3A, MFAP2, MGST1, MGST2, MICOS10, MIDN, MIF, MLF2, MLLT11, MN1, MORF4L2, MRPL11, MRPL12, MRPL21, MRPL33, MRPL41, MRPL51, MRPL52, MRPL57, MRPS18C, MRPS21, MRPS26, MRPS33, MRPS34, MSRB2, MT-ND6, MT1E, MT1F, MT1G, MT1H, MT1X, MT2A, MZT2A, MZT2B, NAA38, NASP, NAXE, NCOR2, NDUFA1, NDUFA11, NDUFA12, NDUFA13, NDUFA2, NDUFA3, NDUFA6, NDUFA7, NDUFB1, NDUFB10, NDUFB11, NDUFB2, NDUFB3, NDUFB4, NDUFB7, NDUFB8, NDUFC1, NDUFC2, NDUFS5, NDUFS6, NDUFV3, NEDD8, NEO1, NHERF1, NHP2, NIPSNAP1, NME1, NME4, NMT1, NNAT, NOP10, NOP53, NOP56, NOVA1, NPC2, NR2F1, NR2F2, NSA2, NSRP1, NUCLEOLIN, OCIAD2, ODC1, OST4, PABPN1, PAFAH1B2, PAFAH1B3, PAK2, PARP1, PCBD1, PCBP1, PCBP2, PCDH17, PDCD5, PDCD6, PEBP1, PEG10, PET100, PFDN2, PGAM1, PGLS, PGRMC1, PHF6, PHGDH, PHPT1, PIN4, PITX2, PKM, PLA2G12A, PLIN2, PLK2, PNKD, POLE4, POLR2F, POLR2I, POLR2J, POLR2L, PPDPF, PPP2CA, PRCD, PRDX1, PRDX4, PRELID1, PRKDC, PRMT1, PRP4K, PRPF6, PRRC2B, PRRC2C, PRXL2A, PSMA2, PSMB1, PSMB2, PSME2, PTGIS, PTK7, PTMS, PTOV1, PTPRF, PTPRS, PTRHD1, PTTG1, RAB34, RAB4A, RABL6, RAMP2, RANBP1, RBBP4, RBIS, RBM17, RBM25, RBM39, RBM8A, RBMX, RBP4, REX1BD, RFC1, RGS3, RHOBTB3, RHOU, RNF181, ROBO2, ROMO1, RPL17, RPL26L1, RPL36A, RPL36AL, RPL39L, RPS27L, RTF1, RUNX1T1, RWDD1, S100A10, S100A13, SARAF, SCAND1, SCD, SDF2L1, SEC61B, SEC61G, SELENOH, SELENOW, SERBP1, SERPINA1, SERPINA5, SERPINA6, SERPINF1, SERPINF2, SET, SEZ6L2, SFPQ, SFRP1, SH3BGRL3, SINHCAF, SLC39A10, SLIRP, SMARCA4, SMARCA5, SMARCB1, SMARCC1, SMARCE1, SMDT1, SMIM26, SMS, SND1, SNF8, SNRNP25, SNRNP70, SNRPA, SNRPA1, SNRPB, SNRPB2, SNRPD1, SNRPD2, SNRPD3, SNRPE, SNRPF, SNRPG, SNU13, SON, SOX11, SOX4, SPC25, SPINK1, SPP1, SQLE, SRRM1, SRRM2, SRSF2, SRSF9, SSBP1, SSBP3, SSBP4, SSR4, STMN2, SUPT16H, SVIL, SVIP, SYCE1L, SYNCRIP, TAF11, TBCA, TBCB, TBL1XR1, TBX3, TCEAL3, TCF25, TECR, TET1, TF, TFAM, TFG, TGFBI, TGIF1, TGS1, TIMCC, TIMM10, TIMM13, TIMM17B, TIMM8B, TLN1, TMEM134, TMEM147, TMEM256, TMEM258, TMEM97, TMEM98, TMPO, TMSB15A, TNRC6A, TNRC6B, TOMM5, TOMM7, TOP2A, TPR, TRA2B, TRAPPC2L, TRIM28, TRIR, TRMT112, TSTD1, TTR, TUBA1A, TUBB2B, TUT4, TXN, TXNDC17, U2SURP, UBE2C, UBE2E3, UBE2I, UBL5, UPF3B, UQCC2, UQCC5, UQCR10, UQCR11, UQCRB, UQCRFS1, UQCRQ, USP22, UXT, VAMP2, VCAN, VTI1B, VTN, WDR83OS, WFDC2, XPO1, YAF2, YAP1, YTHDC1, YTHDF2, YWHAB, ZBED11, ZCRB1, ZFTRAF1, ZNF326, ZNF428, ZNF593, ZNF618, ZNF706, ZNF738, ZRANB2

Column: 41422_2020_378_MOESM17_ESM.xlsx-Mesenchymal_cell-Unnamed_1
Caption: differentially expressed during the human and mouse maturation processes (Fig. 8a–d; Supplementary information, Table **S8**)  Supplementary information, Table S8
Genes (126): ABCA8, ACTA2, ADAMTS13, ADAMTS9, ALPL, ANGPT1, ANGPTL6, ANXA6, AP2M1, APLNR, ARF4, ARHGAP15, ARHGDIB, ASPN, BCHE, BGN, CAVIN3, CCL2, COL1A2, COL4A1, COL5A1, COL5A2, COL6A1, COL6A2, COL6A3, COLEC10, COLEC11, COXFA4L2, CTSC, CXCL12, CXCL14, DCN, DIO3, DLK1, DMD, DNASE1L3, DUSP6, ECM1, EDNRB, ENG, EPAS1, EPS8, FCGRT, FRMD4A, FXYD6, G0S2, GGT5, GNG11, GPR183, GPX3, GUCY1A1, GUK1, HGF, HIGD1A, HLA-A, HLA-B, HLA-C, HOPX, HS3ST3B1, HSPA1A, HSPA1B, IGFBP3, IGFBP7, ITGA1, ITGA9, ITM2C, KANK1, KCNJ8, LIFR, LRAT, LRRC17, LUM, MAP1LC3A, MASP1, MEF2C, MFAP4, MYL12A, MYLK, NDRG2, NGFR, NID1, NID2, NR1H4, OLFML3, OSTF1, PAG1, PCDH9, PDGFRB, PDLIM1, PDLIM5, PELO, PHACTR2, PLSCR4, POSTN, PPP1R14A, PRNP, PTH1R, RAMP1, RELN, RGS5, RHOC, SEPTIN11, SEPTIN4, SH3BGRL, SLITRK6, SMTN, SPON2, SPRY1, STEAP4, STOM, SYNPO2, TAGLN, TAGLN2, TCIM, TFPI, TGFB1I1, THBS1, TIMP1, TMEM204, TMEM59, TNFRSF11B, TNS2, TPM4, TSC22D3, USP18, ZEB2

Column: 41422_2020_378_MOESM17_ESM.xlsx-Mesenchymal_cell-Unnamed_2
Caption: differentially expressed during the human and mouse maturation processes (Fig. 8a–d; Supplementary information, Table **S8**)  Supplementary information, Table S8
Genes (519): AATF, ABCA5, ABRACL, ACAT1, ADI1, AEBP1, AFDN, AGRN, AKR1A1, AKR1B10, ALDH1A2, ALOX15, AMOTL2, ANAPC13, ANAPC16, ANKRD39, ANXA1, ANXA11, ANXA2, ANXA3, ANXA8, ANXA8L1, AOPEP, APBB2, APEX1, ARF5, ARHGAP29, ARID4B, ARID5B, ARL4D, ARMCX2, ARPC1B, ARPC2, ARPC5, ASPHD1, ASS1, ATF3, ATF4, ATP2B4, ATP6AP2, ATP6V0E1, ATR, B4GAT1, BAD, BAIAP2, BCAM, BCO2, BDKRB1, BEX2, BICDL1, BNC1, BNC2, BST2, BTC, BTG1, BZW1, C18orf21, C19orf33, C1R, C1S, C1orf53, C3, CA11, CA9, CACHD1, CAMK1D, CAMLG, CAPN2, CAPN6, CARD16, CAV1, CAV2, CAVIN1, CAVIN2, CBX6, CCDC107, CCDC59, CCDC80, CCN1, CCN2, CCNC, CCNL1, CD151, CD200, CD59, CD9, CDC42EP3, CDC50A, CDCA7L, CDH3, CDK2AP2, CDON, CETN2, CFAP36, CFC1, CFH, CFI, CFL2, CHCHD6, CLDN15, CLIC3, CLIP4, CNBP, CNOT7, COA8, COASY, COBLL1, COL18A1, COL21A1, COL9A2, COL9A3, COLEC12, COPZ1, CPE, CRABP2, CRB2, CRIM1, CRIP1, CRIP2, CRYAB, CSDE1, CSRNP1, CTSH, CTSL, CUEDC2, CXADR, CXXC1, CYP2W1, CYSLTR1, CYSTM1, CYTL1, DAB2, DDIT4, DDX10, DFFA, DGCR6L, DLG2, DNAJB4, DNAJB6, DNAJB9, DNAJC22, DOCK11, DPH5, DPP4, DPP7, DSC3, DSG2, DUSP1, ECRG4, EFEMP1, EFEMP2, EFHC1, EFNA1, EGR1, EIF3D, EIF3G, EIF3H, EIF3M, EIF4A1, EIF4A2, EIF4B, EIF4G2, ELMO1, ELN, EMC10, EMC4, ENTPD2, EPCIP, EPHX1, EPS8L2, ERGIC3, ERP29, EZR, FAM229B, FAM234A, FCHO1, FDXR, FEZ2, FGF9, FHL1, FIBIN, FIS1, FKBP11, FKBP1A, FLRT2, FLRT3, FMO1, FMOD, FNIP1, FNTA, FOS, FRAS1, FREM2, FRMD4B, FXYD1, FXYD7, GABARAPL1, GADD45B, GALNT9, GAS1, GASK1A, GCA, GIT1, GKAP1, GOLIM4, GPI, GPM6A, GPX8, GRN, GSDMD, GSDME, GSTM3, GTF2F1, HACD1, HACL2, HAPLN1, HCFC1R1, HEG1, HEMK2, HHIP, HIGD2A, HM13, HMCES, HMGCS1, HNRNPA1L2, HRH2, HSP90B1, HSPB7, HTRA1, ID4, IFI35, IFT22, IGBP1, IGFBP4, IGFBP5, IL11RA, IP6K2, ISL1, ISOC2, ISYNA1, ITGA3, ITLN1, ITPA, JTB, JUNB, KBTBD7, KLF10, KLF4, KLF6, KLK10, KLK11, KLK5, KMT5C, KRT13, KRT19, KRTCAP3, LAMA5, LAMB2, LAMC1, LAPTM4A, LBH, LGALS2, LGALS3, LGALS3BP, LGALS8, LHX9, LIMS1, LITAF, LPP, LRATD2, LSAMP, LSM10, LSR, LTA4H, LURAP1L, LY6E, LY6H, MAF, MAGED1, MAGEH1, MAP3K13, MAP3K8, MED30, MEIS1, MFF, MGP, MMEL1, MMP2, MSLN, MST1, MUS81, MVB12A, MYADM, MYL6B, MYL7, MYL9, MYO1C, MYRF, NAP1L3, NBEAL1, NDRG1, NDUFA5, NEDD4L, NET1, NFIA, NFIB, NFIC, NHLRC3, NINJ1, NIPAL3, NME3, NPNT, NPY, NR4A1, NREP, NRP2, NSG1, NTPCR, NUPR1, OGN, OLFML1, OLR1, P4HA2, PAPPA, PBX1, PCDH18, PCMTD2, PDIA6, PDPN, PDZK1IP1, PFDN1, PFN2, PGM1, PHACTR1, PHB2, PIGBOS1, PIK3R1, PKP2, PLA2G2A, PLAAT3, PLAAT4, PLAC9, PLCE1, PLD3, PLEKHA1, PLLP, PLP2, PLRG1, PLXNA2, PLXNB2, PMP22, PODXL, POLD2, PPIB, PPIC, PPP1R16A, PPP1R9A, PRDX5, PRKAR1B, PRKCI, PROCR, PRSS23, PSAP, PSME1, PTGDS, PTGS1, PYCARD, PYURF, QTRT1, RAB11FIP1, RAB2A, RAB33A, RABAC1, RABL2B, RAD50, RALBP1, RARRES2, RASSF7, RBP7, RDH10, REC8, REEP1, RGMA, RHBDD3, RHOB, RHOT2, RICTOR, RNF13, RNH1, ROM1, RPRD1B, RPRM, RSL1D1, RSL24D1, RSRP1, RTN3, RTRAF, RYR2, S100A16, SAT1, SCG5, SCP2, SDC4, SEC63, SELENOP, SELENOT, SEMA3B, SEMA3C, SEMA3D, SEMA6D, SERINC5, SERPINB6, SERPINB9, SERPING1, SFTPD, SGCD, SH3GLB1, SH3RF1, SHROOM3, SLC25A4, SLC34A2, SLC38A10, SLC39A1, SLC48A1, SLC7A4, SLC7A7, SLITRK4, SLPI, SMPD3, SNAP47, SNRPN, SOCS3, SORBS2, SPG21, SPINT2, SPOCK1, SPOCK2, SPRR2F, SPTAN1, SRSF1, SRSF11, STAT3, STK26, STMN3, STOX2, STT3B, STXBP2, SULF1, SUMF2, SUMO3, SWI5, TCEAL2, TCEAL4, TCEAL9, TEKT3, TFPI2, TGFB3, TGIF2, TGM1, THAP6, THSD4, TIMM9, TIMP3, TM4SF1, TMED10, TMED2, TMED3, TMEM14A, TMEM176A, TMEM176B, TMEM179B, TMEM190, TMEM219, TMEM37, TMEM88, TNFAIP8, TNFRSF12A, TNNI1, TNNI3, TNNT1, TNNT2, TOB1, TOMM22, TP53I3, TPM2, TRIP6, TSHZ3, TSPAN4, TSPO, TSPYL1, TUFM, UBXN1, UCHL1, UFC1, UPK3B, VAMP8, VASN, VEZT, VKORC1, VSIR, WASF1, WBP4, WDR54, WIPF2, WNT2B, WT1, YIPF3, YIPF4, ZBTB7C, ZDHHC12, ZFAND6, ZFP36, ZFP36L1, ZFP36L2, ZNF148, ZNF32, ZNF883, ZNHIT1, ZSCAN18

Column: 41422_2020_378_MOESM14_ESM.xlsx-Human-Supplementary_information_Table_S5_Differentially_expressed_genes_DEGs_during_human_and_mouse_hepatoblast_differentiation_Related_to_Fig_4b
Caption: hepatoblasts and maintained the same developmental progress in pseudotime along PC1 (Supplementary information, Fig. **S5**)  Supplementary information, Table S5
Genes (1114): AAAS, AAMP, ABCF1, ACAT2, ACP1, ACTB, ACTL6A, ADH5, ADI1, ADISSP, ADK, ADRM1, ADSL, AGTRAP, AHSA1, AIMP1, AIMP2, AK2, AKR1A1, AKR1B1, ALDH16A1, ALDH7A1, ALDOA, ALG3, ALG5, ALG8, ALKBH7, ANAPC11, ANAPC15, ANAPC5, ANP32A, ANP32B, ANXA11, ANXA5, ANXA6, AP1S1, AP2M1, AP2S1, APEH, APEX1, APOE, APOM, APRT, ARF1, ARF3, ARF4, ARFIP2, ARGLU1, ARID4B, ARL2, ARL3, ARL6IP1, ARL6IP4, ARPC1B, ARPC2, ARPC3, ARPC5L, ASGR1, ASL, ASNS, ASPSCR1, ATIC, ATOX1, ATP1B3, ATP5F1A, ATP5F1B, ATP5F1C, ATP5IF1, ATP5MC1, ATP5MC3, ATP5ME, ATP5MF, ATP5MG, ATP5MJ, ATP5MK, ATP5PB, ATP5PD, ATP5PF, ATP5PO, ATP6V0B, ATP6V0D1, ATP6V1F, ATXN10, AUP1, AURKAIP1, BAX, BBLN, BCAP31, BCAT1, BCCIP, BCKDK, BCL2L12, BIN1, BLOC1S1, BLVRA, BNIP3, BOLA3, BPIFB2, BRIX1, BSG, BUB3, BUD23, BUD31, BZW2, C11orf58, C12orf57, C12orf75, C19orf53, C1orf122, C1orf35, C8orf33, CA2, CACYBP, CALM1, CALM2, CALM3, CALR, CALU, CAMTA1, CAP1, CAPZB, CBX1, CBX3, CBX5, CCAR1, CCDC124, CCDC167, CCDC25, CCDC34, CCDC85B, CCT2, CCT3, CCT4, CCT5, CCT6A, CCT7, CCT8, CD320, CD63, CD74, CDC123, CDC37, CDK2AP2, CDK4, CDKN1C, CFAP20, CFAP298, CFDP1, CFL1, CHCHD1, CHCHD10, CHCHD3, CHID1, CHMP2A, CHMP4A, CHURC1, CIAO1, CIAO2B, CIB1, CISD1, CISD2, CKB, CLEC11A, CLIC1, CLN3, CLNS1A, CLPP, CLTA, CLU, CMC1, CMSS1, CMTM7, CNIH4, CNN2, CNPY2, CNTNAP2, COL4A2, COMMD2, COMMD4, COMMD6, COMMD7, COMTD1, COPE, COPS3, COPS5, COPS6, COPS9, COPZ1, COQ4, CORO1B, COTL1, COX17, COX5A, COX5B, COX6A1, COX6B1, COX6C, COX7A2, COX7B, COX8A, COXFA4, CPNE1, CPSF3, CPVL, CPXM1, CSNK2B, CSRP2, CST3, CSTB, CTNNAL1, CTSC, CUEDC2, CUTA, CYBA, CYC1, CYCS, DAD1, DARS1, DCAF13, DCTN3, DCTPP1, DCUN1D5, DCXR, DDC, DDOST, DDRGK1, DDT, DDX1, DDX18, DDX21, DDX24, DDX39A, DDX41, DDX46, DDX56, DEF8, DERL2, DERL3, DFFA, DGUOK, DHRS7, DHRS7B, DHX36, DKC1, DLK1, DMAC1, DNAJA1, DNAJB1, DNAJB11, DNAJB6, DNAJC15, DNAJC2, DNAJC7, DNAJC8, DNAJC9, DNPH1, DNTTIP1, DPM1, DPM3, DPY30, DRG1, DTD1, DUSP23, DYNC1I2, DYNLL1, DYNLT2B, EBNA1BP2, EBP, ECHS1, EEF1E1, EEF1G, EFCAB11, EIF1AX, EIF2B3, EIF2B4, EIF2S1, EIF2S2, EIF3D, EIF3F, EIF3I, EIF3J, EIF4A1, EIF4E, EIF4EBP1, EIF5A, EIF5AL1, EIF5B, EIF6, ELOB, ELOC, EMC4, EMC6, EMC7, EMC9, ENO1, ENY2, EPCAM, EPRS1, ERH, ERI3, ERP29, ETFA, ETFB, EXOSC3, EXOSC4, EXOSC5, EXOSC7, EXOSC8, EZR, F2, FAAP20, FABP5, FAIM, FAM162A, FAM216A, FARSA, FARSB, FASN, FBL, FBLN1, FBXW5, FDFT1, FDPS, FDX2, FH, FIBP, FKBP10, FKBP11, FKBP1A, FKBP2, FKBP3, FKBP4, FKBP7, FNTA, FOLR1, FRG1, FSAF1, FSCN1, FUCA2, FUS, GABARAP, GADD45GIP1, GALE, GALK1, GAMT, GANAB, GATD3, GCAT, GCHFR, GCSH, GDI2, GET3, GFER, GFUS, GGCT, GGH, GHITM, GLOD4, GLRX2, GLRX3, GMPPB, GNG5, GNL3, GOLM1, GOLT1A, GPAA1, GPATCH4, GPC3, GPHA2, GPN3, GPX8, GRB14, GSDMD, GSS, GSTA2, GSTA4, GSTM3, GSTP1, GTF2A2, GTF2H5, GTF3A, H2AC20, H2AC25, H4C11, HACD3, HACL2, HADH, HARS1, HAUS1, HAUS7, HBE1, HBZ, HDAC2, HES1, HIKESHI, HINT2, HLA-A, HM13, HMGA1, HMGA2, HMGB1, HMGB3, HMGN1, HNRNPA0, HNRNPA2B1, HNRNPA3, HNRNPAB, HNRNPC, HNRNPF, HNRNPH3, HNRNPK, HNRNPM, HNRNPR, HPF1, HSBP1, HSD17B10, HSP90AA1, HSP90B1, HSPA4, HSPA5, HSPA8, HSPA9, HSPB1, HSPBP1, HSPD1, HSPE1, HYI, ID3, IDH2, IDH3B, IDH3G, IFITM2, IFITM3, IFT25, IFT57, IK, ILF2, ILF3, ILK, IMMT, IMP3, IMP4, IMPDH2, INTS11, ISG15, ISG20, ISOC2, ITM2C, ITPA, JAGN1, JTB, KARS1, KDELR1, KDELR2, KPNB1, KRT10, KRT18, KRT19, KRT8, KRTCAP2, KRTCAP3, LAGE3, LAMC1, LAMTOR2, LAMTOR4, LAMTOR5, LAPTM4A, LARP6, LDHA, LDHB, LEPROTL1, LGALS2, LGALS3, LGALS3BP, LIMD2, LIN28B, LMNA, LRPAP1, LRRC59, LSM2, LSM4, LSM6, LSM7, LSM8, LY6E, LYAR, LYPLA2, MACROH2A1, MAD2L2, MAGED1, MAGED2, MAGOH, MALSU1, MANF, MAP4K4, MARCKSL1, MCRS1, MCTS1, MDH1, MDH2, MDK, MED16, MED19, MED31, MESD, METAP2, METTL26, METTL5, MFGE8, MGST2, MICOS10, MICOS13, MIF, MKKS, MLST8, MNAT1, MORF4L1, MORF4L2, MPG, MPST, MPV17, MPV17L2, MRFAP1, MRPL1, MRPL11, MRPL12, MRPL13, MRPL14, MRPL16, MRPL17, MRPL19, MRPL20, MRPL21, MRPL22, MRPL23, MRPL27, MRPL28, MRPL3, MRPL32, MRPL33, MRPL36, MRPL37, MRPL4, MRPL40, MRPL41, MRPL47, MRPL51, MRPL52, MRPL55, MRPL57, MRPL9, MRPS15, MRPS16, MRPS2, MRPS21, MRPS23, MRPS25, MRPS26, MRPS34, MRPS5, MRPS7, MRPS9, MRTO4, MSRB2, MTFP1, MTLN, MTRFR, MTX1, MYDGF, MYG1, MYL12A, MYL12B, MYL6, MZT2A, MZT2B, NAA10, NAA38, NABP2, NAE1, NANS, NASP, NAXE, NCBP2AS2, NDUFA1, NDUFA11, NDUFA12, NDUFA13, NDUFA2, NDUFA3, NDUFA6, NDUFA7, NDUFA8, NDUFA9, NDUFAB1, NDUFAF2, NDUFAF3, NDUFAF4, NDUFB1, NDUFB10, NDUFB11, NDUFB2, NDUFB3, NDUFB4, NDUFB6, NDUFB7, NDUFB8, NDUFB9, NDUFC1, NDUFC2, NDUFS2, NDUFS3, NDUFS5, NDUFS6, NDUFS7, NDUFS8, NDUFV1, NDUFV2, NDUFV3, NEDD8, NELFE, NHERF1, NHP2, NIFK, NIPSNAP1, NKAP, NME1, NMRAL1, NMT1, NOC4L, NOL7, NONO, NOP10, NOP16, NOP53, NOP56, NOP58, NPTX2, NPTXR, NPW, NQO1, NQO2, NRBP1, NSMCE1, NSMCE4A, NT5C, NT5DC2, NTMT1, NUBP2, NUCB2, NUCKS1, NUCLEOLIN, NUDC, NUDT16L1, NUDT9, NUP37, NUTF2, NXT1, ODC1, ORM1, ORM2, ORMDL2, OST4, P4HB, PA2G4, PAFAH1B3, PAICS, PAIP2, PAK1IP1, PARK7, PARL, PARP1, PARVB, PBDC1, PCBP1, PCMT1, PDAP1, PDCD5, PDCD6, PDHA1, PDHB, PDIA3, PDIA4, PDIA6, PDLIM7, PDRG1, PET100, PFDN2, PFDN4, PFDN6, PFN1, PFN2, PGAM1, PGK1, PGLS, PHB1, PHB2, PHF14, PHF5A, PHGDH, PHPT1, PIH1D1, PIN1, PIN4, PKM, PLD3, PLG, PLPP5, PMF1, POLD2, POLE3, POLE4, POLR1F, POLR2C, POLR2E, POLR2F, POLR2G, POLR2H, POLR2I, POLR2J, POLR2L, POLR3K, POMP, POP5, PPA2, PPAN, PPIA, PPIB, PPIC, PPID, PPM1G, PPP1CA, PPP1CC, PPP1R14B, PPP1R7, PPP2R1A, PPP4C, PQBP1, PRADC1, PRAF2, PRDX1, PRDX2, PRDX4, PRDX5, PRDX6, PRELID1, PRKDC, PRMT1, PRODH2, PRPF19, PRPF31, PRSS2, PRTG, PSAT1, PSMA1, PSMA2, PSMA3, PSMA4, PSMA5, PSMA7, PSMB1, PSMB2, PSMB3, PSMB4, PSMB5, PSMB6, PSMB7, PSMC1, PSMC2, PSMC3, PSMC4, PSMC5, PSMD1, PSMD11, PSMD13, PSMD14, PSMD2, PSMD4, PSMD6, PSMD7, PSMD8, PSME1, PSME2, PSME3, PSMG1, PSMG3, PSMG4, PSTPIP1, PTMA, PTOV1, PTPMT1, PTRH2, PTRHD1, PTS, PUF60, PUSL1, PYCR1, QPRT, RAB2A, RAB34, RAB5C, RAB5IF, RABAC1, RAD51C, RALA, RALY, RAN, RANBP1, RANGRF, RARS1, RBBP4, RBBP7, RBIS, RBM39, RBM42, RBM8A, RBMX, RBMX2, RBP1, RBX1, RCN1, REC8, REEP5, RELN, RER1, REX1BD, REXO2, RGS10, RHBDD2, RHEB, RHOA, RNASEH2C, RNASET2, RNF181, RNH1, RNPS1, ROMO1, RPA2, RPF2, RPL13, RPL17, RPL22L1, RPL26L1, RPL27, RPL36A, RPL36AL, RPL38, RPN2, RPP30, RPS10, RPS2, RPS21, RPS26, RPS27L, RRAGA, RRBP1, RRP7A, RRP9, RSL1D1, RTCB, RTF1, RTRAF, RUVBL1, RUVBL2, RWDD1, S100A10, S100A11, S100A13, S100A9, SAAL1, SAE1, SAMM50, SAP18, SCAND1, SDF2L1, SDHB, SEC11C, SEC13, SEC61B, SEC61G, SELENOK, SELENOS, SERBP1, SERINC2, SERP1, SERPINA5, SERPINA6, SERPINF1, SERPINF2, SERPING1, SERPINH1, SF3B2, SF3B5, SF3B6, SFRP1, SHMT2, SKA2, SKIC8, SKP1, SLC22A31, SLC25A1, SLC25A11, SLC25A39, SLC25A4, SLC33A2, SLC35B1, SLC35B2, SLC38A1, SLC39A1, SLC39A4, SLIRP, SLX9, SMAP1, SMARCA4, SMARCB1, SMARCC1, SMC3, SMIM26, SMS, SNF8, SNRNP25, SNRNP40, SNRNP70, SNRPA, SNRPA1, SNRPB, SNRPB2, SNRPC, SNRPD1, SNRPD2, SNRPD3, SNRPE, SNRPF, SNRPG, SNU13, SNX17, SOD1, SON, SPARC, SPATC1L, SPATS2, SPCS1, SPCS2, SPCS3, SPINK1, SPINK4, SPINT2, SPON2, SRI, SRM, SRP14, SRP68, SRP72, SRPRB, SRRM1, SRSF10, SRSF3, SRSF7, SSB, SSBP1, SSR2, SSR3, SSR4, SSRP1, SSTR2, STARD10, STEAP1, STIP1, STOML2, STRAP, SUB1, SULT1A2, SUPT16H, SURF1, SYNCRIP, SYNGR2, TAF1D, TAF9, TALDO1, TBCA, TBCB, TCEAL9, TCF25, TCP1, TDG, TECR, TES, TF, TFAM, TFF2, TFF3, TFG, THBS4, THOC7, TIMCC, TIMM10, TIMM13, TIMM17B, TIMM44, TIMM50, TIMM8A, TIMM8B, TIPRL, TKT, TM4SF4, TMA16, TMA7, TMBIM4, TMCO1, TMED3, TMED4, TMED9, TMEM147, TMEM208, TMEM223, TMEM256, TMEM258, TMEM45A, TMEM50A, TMEM52B, TMEM59, TMEM70, TMEM97, TMEM98, TNNC1, TOMM5, TOMM7, TP53I3, TPGS2, TPI1, TPM1, TPM3, TPR, TPRKB, TRA2B, TRAP1, TRAPPC1, TRAPPC2L, TRIR, TRMT10C, TRMT112, TRMT6, TSACC, TSPAN13, TSPAN18, TSPAN4, TSTD1, TTC1, TTC32, TUBA1B, TUBB4B, TUFM, TXN, TXNDC17, TXNL1, TXNL4A, U2SURP, UBE2I, UBE2L3, UBE2N, UBL5, UBXN4, UCHL1, UCHL3, UFD1, UPF3A, UPF3B, UQCC2, UQCC3, UQCC5, UQCR10, UQCR11, UQCRB, UQCRC1, UQCRC2, UQCRFS1, UQCRH, UQCRQ, UTP11, UTP18, UXT, VAMP5, VBP1, VCP, VDAC1, VDAC2, VDAC3, VKORC1, VPS25, VPS28, VPS29, WDR18, WDR43, WDR46, XPA, XRCC5, XRCC6, XRN2, YARS1, YBX1, YDJC, YIF1A, YIF1B, YIPF2, YIPF3, YWHAB, YWHAE, YWHAQ, ZC3H15, ZCCHC17, ZNF428, ZNF593, ZNF622, ZNF90, ZNG1A
